Paper: PMC6415300 (part 2 of 2)
Source: Rummagene, which extracts columns of genes from supplementary tables. Genes are given as human symbols even where the study used another organism, and not in the table's order.

Column: 1427871.f4.xls-Sheet1-Unnamed_1
Caption: Table S3: differentially expressed genes detected by RNA-Seq  Click here for additional data file
Genes (2341): PLEKHG1, DNAJC9, LTBP4, PRR11, LIN54, COL11A2, RXFP4, CAPN11, ENDOD1, SH2D4A, MYBL2, DES, CAMK2N2, UNC5B, ARMC6, ZBTB42, RBBP4, SMIM10L2A, C9orf40, PLD2, IRS2, MRNIP, NPR2, BARX2, SPINK1, HPCAL4, CDKN1A, PRIMPOL, TRMT2B, CCNA2, RAB3B, C1R, CDH1, SNCG, FAM234A, MTFP1, ZNF385C, GNS, AURKB, KLF15, MTHFR, ZBTB38, LGALS1, BMF, EPHB6, ZNF736, PHETA2, RASEF, TRDMT1, ZSWIM5, IGSF9, ZNF862, MEIS3, CATSPERZ, VWA5A, ANKS4B, TNFRSF21, TMOD1, PNPLA6, CENPU, DNA2, ARHGEF39, RUNDC3A, HAUS8, THEM5, C1orf116, ANXA3, TDP1, CST4, SLC46A3, P2RX4, BMP2, CCS, TFR2, NCAPG2, GPR162, CPLX1, CHD3, RNF32, GOLGA7B, HGD, TCEAL8, SDR16C5, FOXO1, CASP9, NME1-NME2, SETMAR, NFIC, LSM5, CIP2A, CHST7, PIP5KL1, DHRS4, PKMYT1, NOTUM, LMNB1, MRPL23, TMPO, PLSCR1, NLGN2, ARHGAP11A, TSPO2, MNMIP1, BNIP3L, MERTK, CLGN, NPL, CLCNKB, BAG2, RHOU, CCDC188, TRMT11, ACBD4, ASTL, UPK2, MAPK15, HSPH1, RAD54B, HLA-F, SLC8B1, PPFIA3, SAXO4, MOSPD3, FUCA1, LAD1, SUCNR1, ACTR3C, BUB1B, TMEM164, RHBDD1, ASCL2, TSPAN1, FLRT3, DNAJB2, CHEK1, RAET1G, ADAMTSL5, MAP4K2, VAV1, FAM43A, IL1RN, NOXA1, LRRC23, IVD, SNRPF, ZGRF1, SLC66A3, MTCL1, EPPK1, LYST, SMIM24, SELENBP1, NOL12, MOCS1, TBXAS1, KLK7, TUBA1A, NEU1, P3H1, CYB5D2, BGN, DHRS3, POGLUT2, TRIB2, PPIF, PARP2, AHSG, HES2, SLC30A1, RETREG1, PTK6, PEAR1, DNAJA4, GEMIN4, UNC13A, RAB26, EFCC1, ODAD4, EXOSC6, KNSTRN, C1QL1, NUMBL, ZWINT, NEMP1, GRK5, SMARCB1, APOE, PDZD7, TMEM74B, SEMA3G, LAMB2, SNTB1, TMEM171, CTTNBP2, CTIF, MT2A, ETNK2, MYH14, KCNC3, CFAP57, GTF2I, RAB17, HNF1A, SLC35F2, SH3PXD2B, OPLAH, MAPK8IP3, PDLIM7, CALHM3, EPB41L1, FBXO44, WNT7B, MANEA, KRT86, HELZ2, GALT, C22orf39, HELLS, WFDC2, TNFAIP2, ADAMTSL4, GAMT, UPK3A, ARID5B, STK26, CARMIL3, SLC22A23, KNTC1, SNTA1, ATF5, LRATD2, GTF2IRD2B, SLC4A3, PTPN9, DPH2, RASSF4, SLC17A5, TNPO2, RND2, RGS9BP, DOCK7, ABCB6, CNTNAP1, NR6A1, PPP4R4, MAP3K5, TJP3, SLC29A4, DRC12, MYB, DHRS11, VARS2, DEPP1, PDGFB, KRT12, GADD45B, PGM1, ABAT, TMEM8B, PEDS1, SLFN5, SMC2, AHR, MAPK13, ENPP1, TOMM40, RTN2, GPR137B, SLC71A1, PCLAF, HLA-DPB1, FANCG, KAT6B, XPO4, SPN, PRSS8, DYNLT3, ZNF217, ONECUT3, GRID2IP, KEAP1, PLA2G6, FAM50A, RORC, FIRRM, MRM1, TENT5B, PTPRS, ASPHD2, CBX7, DUSP18, GGACT, APOBEC3F, PLEKHA2, CPNE8, ZNF273, CCDC152, PNPLA8, VSIG1, HCFC1, CHURC1-FNTB, KLF4, SLC39A8, ZCCHC3, CLIC3, WDR62, CACNA1S, HOXB13, SKAP2, GSTA2, CTSB, ANKRD45, BRIP1, CRYM, GRIN1, DDX51, SLC35D1, GSTT2B, MAFA, EXOSC9, MRPS26, ATG9B, IGFL4, SPAG1, CPEB4, KCNK7, E2F3, SLPI, BMP7, ABCA5, BRCC3, ZBTB2, HNRNPAB, TMEM120A, AJM1, OLFML2A, SOCS1, DYNLT4, CCDC88A, NEIL3, CYP1B1, TIMP4, ADAP1, TGOLN2, HMOX1, H2AC8, NXPE3, TINAG, HDAC7, SPATA6, YDJC, TMEM139, EMP1, LGI3, BICDL2, TNFAIP3, OCEL1, GFY, SMIM14, TFPI, GJA3, GLCE, ATN1, ITPR1, HJURP, NDRG4, TMEM63B, FBXO4, PRC1, CYP39A1, LRRC10B, OTUB2, KDM7A, CDK5RAP2, CCDC87, PRKAR1B, ZNF681, NHS, PRAP1, CD300C, LANCL2, SPATA2L, IFI6, EBI3, ALPK3, LRRC15, FZD1, MXRA7, STIL, IBA57, TXNIP, TRABD2B, AURKA, NDFIP1, PARPBP, PSMB10, TRMT1, SLC34A3, ARID3A, SCRN1, TMOD2, TSPAN7, CGAS, PPM1J, LRRC8D, TAF1A, ZNF608, FRMD4B, TECPR1, EGFL7, FAM229B, NTN5, RNF215, PLCD1, PLEKHB1, RNF213, GEN1, CENPH, MSLN, EDA, DUSP1, TCERG1, TLN2, SUV39H2, FOXJ1, NCOA2, RIOK3, LRRC75A, FANCI, SASS6, TAOK3, URB2, MAT1A, H2AZ1, F11R, NAB2, WBP11, HLA-DOB, HYCC1, TICRR, ASF1B, TMEM198, ELFN1, EFR3B, RFC3, YPEL2, RTN4R, INHBB, PKIB, ELF3, CAPN12, ELOVL3, WHRN, TIFA, HIPK2, FEN1, ADARB1, SLC2A6, TP53INP1, RNF138, DEK, A4GALT, PDGFA, PORCN, MRPL37, ID3, DUSP4, CYP2J2, ARRDC4, LAMB3, EIF4G2, ROPN1L, MRPS2, MPZL3, KRT15, FAM131C, DCAF15, TNFRSF10A, ACSL5, GAA, ZNF614, KLK1, FRMD8, ARC, PHF19, HNRNPH1, TIMM21, FBXW4, SEC31B, ATP13A4, GLI4, MUC13, TBKBP1, ALS2, F12, KLF6, MKNK2, PRRG1, CNOT6L, NUP107, SGPP2, TTC9, ORC6, NSD1, TMEM145, H2BC9, SMIM3, CHST3, FAS, STAP2, CACNA1I, NFKB2, PRELP, MSRA, NFKBIZ, PADI2, MND1, PER1, TCOF1, APBB3, CTSD, DHFR, VSIR, IRS1, HMGCL, UCK2, TMEM170B, KLF9, DLX4, BRME1, CST1, SLC25A42, FOXM1, KCNH2, TMEM39B, SLC2A4, SEMA6A, L3MBTL2, TFCP2L1, RGCC, SELENOP, FAR2, GPX2, VSIG2, STAMBPL1, TCP11L2, NANOS1, FAT1, NDRG1, PMEPA1, ATP6V0A4, FIGNL1, DRC9, AKR1C2, DIAPH3, PRX, SPINK5, PIK3R3, C1orf53, SCPEP1, ABCE1, SLC25A19, CPVL, ANKRD24, PCDH1, GPR153, SYNGR3, PCLO, RBM8A, LCA5, ADGRA2, LSM6, SPOUT1, VAT1, C11orf97, PPP2R5B, SPRYD4, DPYSL2, MOSPD1, SLC28A2, RGS3, SYP, MRTO4, GALNS, PPL, ANAPC1, RAB27A, ROPN1B, SCIN, CALML5, ANKMY2, PPP1R14C, ZNF649, MUC3A, CIB2, SEPHS1, PSMC3IP, CDT1, ZMAT3, GRAMD1A, ATG4A, TRIP13, CXADR, POLR3K, RCC1, AK7, NSMAF, STEAP4, DYRK3, ZNF92, TMEM256, GMPR, RNF24, VBP1, FADS3, DACT3, SERPINA4, FAM174B, PDE3B, H4C14, LIMK2, GPC1, ZNF724, ZIC2, PSAP, CDCA8, LYAR, ZNF107, MPPE1, EEF1A2, BRCA1, TNK2, DPPA2, ATP1B2, EIF2AK2, DISP3, EME1, LMBR1L, DDIAS, PALM, PLIN5, SLC36A1, LIPG, KLHL28, ATG2A, AK4, DUSP9, KIFC2, EPHX4, ARSA, ARHGAP4, HDAC5, BLVRB, HPDL, HNF4G, GLB1L, NPC2, TENT5A, MASTL, SAV1, ENTPD2, DPYSL3, HLA-E, ARL4D, MAPRE2, NPC1, RCOR2, TPPP3, RTEL1, DNASE1L1, PLAAT2, SLC12A8, CERS2, ACAT2, C8orf33, GPR179, PJA1, SGO1, CNPY4, H2AC11, WDR31, TP73, DLL3, STMN3, ITGB5, ARMH1, AADAT, PLA2G15, CAPN5, ZDHHC1, WDR4, CDH17, POLA1, FLNB, NRTN, RALGPS1, PLBD1, RETSAT, NKX2-8, TRIB3, NOS3, CNOT9, NHSL1, LCE1E, BTBD17, BCAS4, ARHGDIB, CDK4, BUD13, YARS1, BRPF3, BTC, ZNF618, RASL11A, PDCD5, DHRSX, MYO15B, SESN3, SLF1, SYNPO, ZNF774, TFDP1, CLDN9, TONSL, C4orf46, CHAF1A, LMF1, RNASEH2B, PALM3, CXCR4, TMEM216, BAG1, HES7, EPHA1, UBR7, OSGEPL1, DYNC1I1, TM4SF5, CA4, PCDHB8, OVCA2, HBA2, DHX35, RHBDL1, FITM2, ANKRD52, MAP3K12, L1CAM, CLSTN3, LRFN3, GPC2, ASAH1, CYP4F2, AMDHD1, CEBPD, ST7, CREB3L2, NKD1, LMTK3, NME1, LIPH, RAC2, GXYLT2, ADAMTS7, SSBP3, SETSIP, EAF2, SMARCD3, BSG, LPXN, DENND4C, SCAMP5, H3C15, DSCC1, NCAPH2, HEXIM1, NUDT7, MYH10, AQP11, TMEM238, DISP2, PAQR8, SERPINE1, UBE2C, ERVV-2, TMEM120B, TTC39B, ASMTL, FAM227A, GATA6, PCP2, TPM2, TACO1, MCUB, HNRNPD, MIX23, WDR76, DEFB1, RCC1L, HK2, DNAJC2, MTFR2, TRAIP, MMP11, ASTE1, TNNI3, TIMP2, TBC1D30, UHRF1, ATAD3B, TLK1, RAB11B, GPR158, SECTM1, OASL, MMP24, UCN, KCTD15, COPRS, F10, COL5A3, TNC, ALYREF, TTK, HLA-C, TUBB2B, ATAD3A, EZH2, GRK2, PLAC1, IFIT3, CDKAL1, IRF2BPL, EPS8L3, TREML2, HOXD8, ORC1, TMEM98, ADAM8, CIBAR2, TBX3, PSAPL1, WNT3, TENT5C, GPT, CERCAM, SLC25A35, HEG1, CRB2, SPRR1B, SPEG, CCK, DLG5, SUSD1, YIF1B, SRSF1, F2RL1, HMGB3, SELL, SLC25A41, MTSS2, POLA2, SNAI1, UTP20, FSTL3, RAB40B, KIF20B, TOR3A, GJB4, FAM171A2, N4BP3, SCARF2, ZNF100, MYO7A, KRT80, CYP26B1, CCDC18, LSM7, RNASE1, SLC4A11, VMAC, C6orf89, H1-2, SLC16A13, TTLL1, PRTFDC1, TXNRD1, ZNF738, SLC38A1, CD79B, SUSD4, C1QTNF2, GBA1, MOGAT3, REPIN1, CBR3, ITPKB, CRAT, TIMCC, DUS1L, SLC7A7, GAST, BCKDK, TJP2, MCM4, TARS1, MAPK8IP2, SLC38A10, SLC37A1, LGR4, SLC19A3, SIPA1, ZBTB1, TPPP, PRAF2, CHRAC1, C2CD4C, PDK3, PSRC1, F2R, SBK1, MYO5A, CFAP53, HLCS, EVL, RAD51AP1, DHTKD1, DUSP16, TMEM63C, KNDC1, UNG, SYTL2, PANK1, FAM3D, PEG10, TCF19, TENM3, S100A14, CENPL, RPL3L, FHL2, PCYOX1L, NYAP1, ID2, NLRP7, ZMYND10, CFB, PTP4A3, XK, LACTB, TAF5, TMEM268, TNFSF15, SCARB2, H2AC13, MT1G, REEP2, IL36R, HLA-DMA, PRR5-ARHGAP8, SLC25A27, NUF2, POLE4, POC1A, TLCD2, ANP32B, LRRC56, LOXL4, MMEL1, POGLUT3, NXPH4, TMCO4, AVEN, SHC1, SLC52A3, CUL1, PBK, DAPK3, MAOB, DPEP1, PRAME, USP13, SKA3, FUT7, GLIS1, EHHADH, PIK3CD, GRK4, CWF19L1, CENPW, MPP2, ZNF611, METTL4, IFT27, HSPB8, H2AC6, TRPV6, GOLT1A, TMEM37, CHRD, HAUS1, SLC9A3, FN1, RANBP1, IL17RD, CAV1, YPEL1, HTR1D, SCMH1, FKBP4, CRISPLD2, GPR142, CTSV, C1orf159, GUCA2B, SLC43A2, ANXA10, LRP11, AOC3, ADGRF4, SENP1, RIBC1, C1orf115, MTFR1L, CLBA1, S100A9, CBR4, H2BC21, GINS1, LHFPL3, PTGR1, LRR1, LGALS7, SNPH, CGB5, CASD1, PBDC1, SKP2, ERVV-1, AZGP1, ATAD5, ATF4, KANSL2, IFITM10, SLC40A1, ETFBKMT, MTHFS, ARHGEF18, ABHD8, RAB6B, SOWAHB, ANK1, ZBED1, ULBP1, E2F7, KCNMB4, TMEM270, TUBA1B, CCN2, SYNGR1, RAB3IL1, EEIG1, RASSF10, FANCD2, SENP6, NATD1, AUNIP, PINK1, SLC44A5, ABCG1, P4HA2, ANKRD34A, EML6, COBL, MED18, VWA7, PASK, ANO8, PADI1, CLIP2, CDCA3, E2F2, PARD6B, SRSF2, NRGN, SCAND3, RFPL4A, SUV39H1, LIPA, ZNF180, ARHGAP11B, LIN52, GPATCH4, HHAT, ZBED3, VRK1, HCAR1, FABP5, CORO1A, APH1B, E2F1, FBLN5, PHF5A, ADD3, TBX1, NEK5, MAD2L1, WDR26, USP35, WEE1, TRPM5, MRPL39, NUP50, CD14, ERVMER34-1, CSGALNACT2, TNFRSF1B, TLE2, FCHO1, SRMS, PTGS1, EMID1, PNRC1, GABBR1, EIF4A2, TMEM35B, NGFR, DTYMK, CCL15, ABCB10, FMO4, TTYH2, TRIM31, ITPR2, CAMP, CAP2, GPD1, SMPD1, ENDOG, SIRT4, OIP5, RCN3, MYRFL, PTGER1, BARD1, MYH9, ARHGEF37, ANXA2R, HLA-B, MYL9, DBF4B, ARHGAP44, GGCX, RTN4RL2, WDR5B, SELENOM, RHOV, LYPD3, RRAGC, GOLIM4, MAN1B1, NRBP2, CFD, TREX2, XPR1, SMC4, ESCO2, SATB1, CSE1L, MAOA, HDAC11, C3, ZSWIM6, ACSL3, PCOLCE, PTPRN2, TMEM151A, CDK2AP1, AAMDC, MT1E, SERINC2, VASN, DBF4, FAM78A, SMYD2, KLC3, C21orf58, CENPK, SIGLEC15, BIRC5, GPR108, NPTXR, DOCK11, FOXO4, YRDC, COL26A1, SMIM22, PRIM1, ASAP3, CDK1, H4C15, PBXIP1, GMEB2, C5orf34, CDKN2D, PLCXD1, MINPP1, SPP1, CFLAR, PIGW, TNNC1, MAP2, KLK8, GNAL, ACER2, MAST1, ZNFX1, EPHB2, TMEM61, PAOX, ADRA2B, SEMA6C, TAGLN, NDC80, MSX2, ABCD1, CALD1, LRP1, SEMA6B, FAM149A, ARG2, FAM114A1, ULBP2, CHST13, EFHC1, MEPCE, AGRN, MRGPRE, CASP6, AKAP12, PARVA, FOLR1, NTSR1, SEMA4F, BORA, FZD9, NR5A2, DGKQ, AGPAT4, ARID1B, ASS1, MIS18A, RAD1, FUCA2, HABP4, PMF1, IKZF3, GPR35, TTC27, SLC6A9, ESPL1, CHPF, PRKCQ, CTPS1, KIAA0513, EIF2S3B, TNFRSF10B, UAP1L1, E2F8, ABCG2, CSF1R, RABL6, TGFBRAP1, PCNT, EXOC6B, RPRD1B, URGCP, LIF, POLE2, KREMEN2, ZNF385A, RMI2, SPTBN4, ZP3, NCAPD3, RPA2, LRRC4B, IFT70A, EID2B, PTPRU, SH3PXD2A, TRADD, MROH7, POLR1G, CACNA1G, WIPI1, TTF2, TYW3, NMI, DCLRE1B, PATZ1, CLTCL1, DHRS4L2, PKP1, WWTR1, PLK4, BMP8B, ITGAX, C17orf67, METTL27, DHRS2, CDCA7, TMEM11, ZNF775, ADRA2A, DLG4, TMEM243, ADAMTS13, B4GALT1, SLC30A4, TCEAL3, MTBP, GRAMD1C, GNAZ, ITGA7, HSPA14, NUP35, RHEBL1, PLXNB1, ZFPM1, RND1, RHNO1, MMP10, MCRIP1, CGN, PDGFRL, SLITRK6, TSPAN33, TUBB, MICA, ACADSB, PABPN1, SARDH, C1QL4, CHAF1B, KCTD17, ENPP4, HES4, CKS1B, BABAM2, SERPINB8, RFC4, SYK, UFSP1, ALDH3B2, ZMYND11, IER3, CDCA4, MAP2K4, AXIN2, IQCH, PADI3, MCM7, CENPO, AEN, CABLES1, MMP15, NFKB1, RIBC2, GRIK5, BRCA2, COL16A1, ATP8A1, ZNF710, HAT1, ICAM5, RAVER2, CDKL5, LGALS3, CENPM, KNL1, SYT7, GNAI2, ARL4C, ARHGAP31, ITGB6, GBE1, S100A4, COL27A1, ALDOC, NNT, TP53INP2, MCMBP, GREP1, STOX1, RASD2, GPC4, BCAM, VDR, QTRT2, FAIM, SCEL, TMEM158, IL1R1, PC, PDP1, HYAL1, H2BC26, CCDC69, MZT2A, PBX3, TMCC3, BAIAP2, PHOSPHO1, SPSB1, ADCY9, MLXIPL, CYTH3, PTGR3, HIVEP3, SLC39A13, S100A5, TFAP2C, CBLN1, TNFSF9, ADA, IL17RB, GM2A, ANGPTL6, LIG1, PPM1N, UBTF, ELAPOR2, FBXO2, BCORL1, MT-ND1, PIM1, TTLL6, ZCCHC24, OSGIN1, GLIS3, AGMAT, CLCF1, AOC2, TELO2, KRT19, PRR5L, EPHX2, PGM2L1, SEMA7A, IFITM2, CENPQ, FANCB, LRSAM1, SHISA4, TNS2, HDGF, APOL6, SNAI3, LTBP1, RAB3A, MMAB, ARSI, PRSS12, PLD3, LAMP3, GUCA2A, FAM131B, IQCC, GIPR, LGALS7B, XPOT, ECPAS, RNF157, MXD4, CCL22, TM7SF2, TBC1D3L, ARPP19, GJC3, MYO19, NPW, PDE2A, TUSC1, KLHDC7A, NCAPH, CDK2, LIX1L, ACSS2, NUP54, C1QTNF8, EPOR, CA9, DTX3L, RTBDN, KRT17, ST3GAL5, GNMT, DDAH2, SLC16A2, TACC3, NUP153, LRRC3, MKNK1, CCDC126, TMCC2, NASP, SIK1, SNRPD1, ADAMTS6, ADSS1, WWC3, NAE1, DCLRE1A, USP2, KDM5B, TMEM52, WBP2, QTRT1, ALDH3B1, RBMX, POLE, CBX4, CDHR5, LASP1NB, FANCA, CEP152, EBF4, POLE3, TIPE1, EFNB2, CHST12, RRM1, CYSTM1, NIPAL1, TANGO2, MAN2B1, PHLDB2, SET, FDX2, METRN, MAPT, RASL10B, CDC6, PLK2, IAH1, KIF14, FCGBP, SCN4A, NUP43, SAT2, RELL2, SLC38A11, PAQR6, ASIC3, FLG, XRCC2, MICAL2, EIF4E3, PLD1, MYCL, RHBDF2, TBCEL, BLM, CFAP70, ADI1, CCDC136, NEURL1B, THPO, CD52, INPP5J, SAMD5, TFAP4, MMP13, SMYD3, POLQ, SLC33A2, CTC1, C11orf86, CCPG1, TMPRSS11E, AGT, HNRNPA2B1, ESPN, NUP62, ZC3HAV1L, GTSE1, CENPN, OTUD1, ZHX2, MAP1A, SULF2, FOSL1, SPTSSB, ABCA1, EXOC3L1, GPR37, SNRNP40, PIF1, EML2, IQGAP3, PLIN3, ATP8B3, NAGK, MTHFD1L, FAM234B, FNDC3B, RASSF5, KIF2C, ZDHHC11B, PLTP, AHNAK2, SDC3, SFXN2, MVB12B, BAIAP3, NUPR1, HSPD1, MRPS15, PLEKHG6, VGF, ERMARD, SPAG5, FGF9, HHEX, RFWD3, KIF23, MRPL11, BIRC3, IGSF9B, RBMS1, SLC2A12, POLD3, RECQL4, GAL3ST4, ATP11C, THBS3, VWA5B2, PLXNA3, AKAP7, VKORC1, GLIPR2, ITGA9, ANPEP, ZNF90, NES, C2orf81, BBS9, KCNH3, MCM2, SLC8A2, C18orf32, SMIM10L1, TUBB4A, RPRD2, MAPK8IP1, CPT1A, CDX2, DNLZ, KREMEN1, VIM, MLKL, MCIDAS, TOP6BL, ZNF680, HMGN2, SMG9, HMGB1, IL11RA, DBP, RIMS3, AADAC, PTAFR, LIPE, GPR20, RIPK4, GPRC5D, CDH15, CAPN15, KANK3, CD81, SFXN5, H4C9, FEZF1, PPRC1, ABTB1, DSEL, NDST1, SLC5A6, PLK1, CLDN19, CDC45, DNAAF3, HAP1, MAFB, GSTM4, CEACAM5, S100A3, TOE1, PHF2, TRAF1, RFC2, YPEL5, SREK1IP1, SLC4A4, FAM220A, FAM222A, ETFDH, KIRREL1, GPR87, MTHFD1, SEMA3F, ZBTB14, CYP2S1, ATOH1, MCM5, CDON, MCM3, GSTA1, DIO3, SBK2, EGR1, H4C12, SULT2B1, GPX8, NMRK1, NUDT18, PSMB9, MED27, HFE, MICB, HAUS2, BTBD16, ACSBG1, HSPA12A, CNFN, CEP19, ERN1, RELT, COL1A1, CPAP, MT1F, SLC18B1, TEDC2, PSAT1, CD83, SLC45A1, CEND1, RWDD4, CCNE2, LRRCC1, CGNL1, TLCD3A, NEURL1, CAMK1D, SIRPA, TGM2, HCN2, PPP1R9B, CDKN2A, OLFM2, IL18, PPIH, ISG15, CKAP2L, BEND3, ING3, SRCIN1, GCNT1, SPC24, RIN2, TIMM8B, SLC38A5, TMEM97, RAD18, ADCK5, BIN2, SCN1B, SH3BP5, CD164L2, GGT7, CDCA5, CLTRN, PLEKHH2, UBE2L6, HROB, HMGB2, SLC44A3, SLC26A11, MTMR2, MGST1, ENTPD8, HNRNPM, LRG1, YPEL3, CALCOCO1, SAMD10, FERMT1, MT1X, SENP7, ATAD2, NSD2, KRT13, TESK2, RBM14, CD99, TAFA3, TLK2, SRM, TM4SF4, COMMD4, TIGD6, MIS18BP1, URM1, GJC2, PDZK1, GMNN, GOLGA6A, TNFRSF11B, MAN2B2, U2AF2, PLAAT3, RRAS, GJB3, ST6GALNAC2, EDEM2, BCLAF3, TRABD2A, ADAMTS2, GNG7, CCDC59, RHOF, HEYL, ZNF70, TFAP2E, ZKSCAN1, GDI1, DHDH, TRIM66, BMP6, DCTD, ZNF785, RRM2, PRSS35, FGFBP1, NUDT15, ENPP5, SLC43A1, DYNC2H1, MNS1, HOXD1, H3C14, P4HTM, ENOSF1, KISS1R, NR4A1, RNF224, MBOAT2, OLFML2B, DOCK4, SPAG7, SPINDOC, EVI5L, CLCNKA, IGSF3, NOSTRIN, TXNRD2, ERICH2, PTK2B, MOCOS, MYADM, FLYWCH2, RPAP2, TOR1A, CREBL2, EPHB3, EXO1, KIF18B, HS2ST1, RPL36A-HNRNPH2, ALDH1A3, SERPINI1, UMPS, HHIPL2, AMN1, DENND6B, CTHRC1, BBS12, WDR90, JADE1, GINS3, CLDN2, HNRNPH3, PRXL2A, ZNF367, HOXC13, TMPRSS6, KPNA7, CRACR2A, PLCD3, DIS3L, MT1H, EXOSC8, KIFAP3, ZNF132, UBXN10, PEX11G, PLPPR2, GSN, IL17REL, SKA1, ANKRD29, CYSRT1, SLC31A2, FOXS1, SPC25, ANO1, PDCD1, CCDC24, CBARP, APLP1, LDHD, LIME1, H2AC20, NPEPL1, PPP1R14B, RAD51, BAZ1A, IL13RA1, ALS2CL, PDLIM5, TOMM6, CRYGS, GDPD1, ZNF516, CDA, PMEL, MEGF6, RIF1, ATP6V0A1, ZFYVE1, DNAJC12, RPS6KA2, DSN1, CNNM2, MCM8, MCEMP1, MAPRE3, KIF1C, DCK, CEP112, EXD3, BRSK2, ITGA5, EDN2, AGR3, ATXN7L2, PLCE1, ZC3H10, STAG3, HPRT1, DNALI1, FOXO6, EPC1, BRIX1, MCM10, MAMDC4, MATN3, STYK1, DENND3, IFIT1, CCDC92, PLXNB3, GIPC2, THAP8, ECI2, AQP5, ARRB1, PON3, ELF4, GINS4, CLCN5, CHDH, ACAD10, SRXN1, CEACAM1, HS1BP3, S100A1, HTR3A, H2AC19, PAICS, SGK1, MRPL9, PCNA, ZNF689, WNT11, CACNG4, SERINC5, CAPZA2, GDPD5, NICN1, ALDH1A1, MAN1A1, PXYLP1, H2BC5, SH2D5, KIF3C, STAG1, DONSON, CEMIP2, SFXN4, SERPINA5, TRAPPC13, NIPAL2, ADGRB2, SLC9A1, POLD1, CD55, MTMR1, TYMP, UFC1, HSPE1-MOB4, SUSD2, WNT10A, EFNA3, SMIM29, GALK1, TGFBI, RASD1, ZC3H7B, KRT23, BIK, RSPH3, ZNF695, ZNF277, IFNGR2, GINS2, SREBF1, DUS3L, ZNF219, U2SURP, ZNF577, ALCAM, SMS, ALOXE3, CDC25A, KIF3A, KIF21A, TMEM179B, CTSL, AIFM2, KIF22, H3C10, NUP205, SLC45A3, BAZ2B, SAP30, NR0B2, BID, CENPV, SGTB, RAD54L, DMTN, STXBP1, H2AC18, SEZ6L2, PGAM5, ZNF93, TMEM278, TIMELESS, EXOC3L4, GALNT4, APOC1, GSTA4, USP1, DUT, PRKCG, FBXO32, DNAJC18, KRT81, CBLC, RFC5, KLLN, TNFSF12, ARRB2, EGR2, DUSP5, ADRB1, FANCC, S100A16, ZNF443, SULT1A2, SNN, SPATA12, CSTF2, SLC27A1, OPTN, COL6A1, C4BPA, MPP7, ACOT2, RHOB, MCM6, CLU, XRCC3, CABP1, PANX2, NRXN2, CHRM4, MMS22L, SPR, DNHD1, KLHL24, TUBGCP4, CAPN6, ALOX12, SRSF7, NUCKS1, SRD5A3, CTSK, DFFA, C11orf71, PHF21A, ABCA7, H2AX, CALML4, BORCS5, WNT8B, POLD4, MPDU1, GABARAPL1, ATRIP, BEST4, WDHD1, ITPRIP, XKRX, IRAK1, LIN9, APMAP, NUP85, LRRN1, KIF24, RAPGEF3, HSPA8, GMNC, ADPRHL1, TOPBP1, SRPX, PHF6, RTKN2, UBE2Q2, HAPLN3, PLCG2, ITM2C, CADM4, BAK1, NAP1L5, HS3ST1, PAGR1, H3-3B, SLC16A14, FAM111B, LGMN, MAGOHB, THBS1, HOXB4, MYZAP, GCNT3, JAG1, SERPINE2, MFGE8, TDRD7, NKD2, OAS3, DNAH1, SLC7A11, HLA-DRA, NDRG3, BCL6, CREB3L3, MICAL1, H2AC25, DNAI1, RBL1, RABAC1, CKM, CTPS2, CX3CL1, ARMH4, SERPINH1, RGL1, CD5, MUCL3, SCGB2A1, ZNF326, RNF223, TMEM86A, CCDC191, INO80B, CYP2U1, PLIN4, IDS, ATAD3C, COL17A1, C12orf57, HCFC1R1, ACAD11, GNG13, SLC35G1, CHST5, SLC17A7, HEMK1, TYMS, TCN1, ADAMTSL2, ANXA1, SPDEF, RCN1, PRKACB, FGD3, CCDC88B, PDK4, TRIM15, KCNK15, CCM2L, PREX1, LRRK1, SMAD1, AQP3, UGT1A1, ZBTB46, HSPE1, TMC6, ZMYND19, ATP2A3, LCN15, MAPKBP1, RPIA, DNAJC6, CDKN1C, HOXB2, HSPA4L, DNMT1, CHAC2, NUDT19, RBP7, LRRC73, LY6G5B, CEACAM6, GTF3C6, LAMA5, BFSP1, PRAG1, ADPRM, SLC67A1, WDR74, SACK1B, HNMT, KRT20, ZNF556, PHC2, ZNF519, ABCA2, MTHFD2, PEDS1-UBE2V1, TEF, SLC51B, ERCC6L, SMIM1, SAT1, IFI30, RDH10, SUSD3, PRPH, GPD2, TANC2, CELSR2, MELK, TLE4, FBXO5, LMNTD2, ERAP2, PLGRKT, ATP2B4, TTLL7, CCDC187, PPP1R1B, ZNF185, ARID1A, ROGDI, GRIN2D, PDE10A, CD9, TIMM10, TEX19, ZNF280A, AAK1, MARK4, AHRR, ANGPTL4, ZNF613, NUAK2, RNF39, PDCD7, SHCBP1, DLX3, KLHL30, JPH1, CACNA1H, JADE2, GPR173, PGC, PRSS23, ARHGEF40, CLSPN, TSR2, IRF7, MFNG, OPRL1, MRPL10, NME4, HASPIN, INPPL1, RNF144A, DTL, TRIM29, HSPA2, DEPTOR, ZNF714, KIF15, ANXA6, STAT2, ARAP3, IFRD2, MAPK11, RAB36, IQGAP2, SPTBN2, ZG16B, PTGES, ZNF827
